Paper: PMC10618690
Source: Rummagene, which extracts columns of genes from supplementary tables. Genes are given as human symbols even where the study used another organism, and not in the table's order.

Column: mmc3.xlsx-Histone_Acetylation_Writers-Orthologue
Caption: in Hymenoptera, but are the two members of this epi-kit missing in some families (**Table S2**)  Table S2. Epigenetic toolkit in A. melliferaOrthologues of human genes were identified by BLASTP of A. mellifera RefSeq sequences. Additional putative histone methylation readers containing PWWP domain were identified querying the RefSeq database with DNMT3 PWWP2 sequence using DELTA-BLAST
Genes (13): ATF2, CLOCK, ELP3, EP300, GTF3C1, HAT1, KAT2A, KAT5, KAT6A, KAT7, KAT8, NCOA1, TAF1

Column: mmc3.xlsx-Histone_Acetylation_Readers-Orthologue
Genes (24): ASH1L, ATAD2, BAZ1A, BAZ1B, BPTF, BRD1, BRD2, BRD7, BRWD1, CECR2, DPF1, EP300, KAT2B, KAT6A, KMT2A, MLLT3, PBRM1, SMARCA2, TAF1, TRIM66, YEATS2, YEATS4, ZMYND11, ZMYND8

Column: mmc3.xlsx-Histone_Acetylation_Erasers-Orthologue
Genes (10): HDAC1, HDAC3, HDAC4, HDAC6, SIRT1, SIRT2, SIRT4, SIRT5, SIRT6, SIRT7

Column: mmc3.xlsx-Histone_Methylation_Writers-Orthologue
Genes (24): ASH1L, CARM1, DOT1L, EHMT2, EZH2, KMT2A, KMT2D, KMT5A, KMT5B, NSD1, PRDM1, PRDM4, PRMT1, PRMT3, PRMT5, PRMT7, PRMT9, SETD1A, SETD2, SETD3, SETDB1, SETMAR, SMYD1, SUV39H1

Column: mmc3.xlsx-Histone_Methylation_Readers-Orthologue
Genes (43): BPTF, BRD1, CBX1, CDY1, CHD1, CHD4, DNMT3A, DPF3, EED, EHMT2, ELP2, GLYR1, HDGFL2, ING1, ING3, ING4, KAT5, KDM4A, KDM5A, KDM7A, KMT2A, L3MBTL1, L3MBTL2, MBD5, MORF4L1, MPHOSPH8, MSL3, NSD2, PHF1, PHF20, PWWP2B, PYGO1, SFMBT1, TAF3, TBL1X, TDRD3, TP53BP1, UHRF1, WDR5, YWHAQ, ZCWPW1, ZMYND11, ZMYND8

Column: mmc3.xlsx-Histone_Methylation_Erasers-Orthologue
Genes (10): JMJD6, KDM1A, KDM2A, KDM3A, KDM4A, KDM5A, KDM6A, KDM7A, KDM8, RIOX1

Column: mmc3.xlsx-Histone_Phosphorylation_Writers-Orthologue
Genes (15): ATM, ATR, AURKB, BAZ1B, CDK2, CHUK, CSNK2A1, DAPK3, HASPIN, PKM, PRKAA1, PRKDC, RPS6KA3, RPS6KA5, STK4

Column: mmc3.xlsx-Histone_Phosphorylation_Erasers-Orthologue
Genes (5): EYA1, FBP1, PPP1CA, PPP1CB, PPP2CA
